Gene lists read by software from the paper's tables and supplementary files (Rummagene). Names were converted to human gene symbols, whatever the organism studied; row order is not kept.

Genes (261): MUC12 IRX4 CHST5 HIPK4 HDLBP CLPTM1 USH1G MMP17 ITIH5 MUC2 ZFYVE19 ATP7B HASPIN PFDN2 POGZ CLIP2 ZDHHC16 DOT1L PHF21B NXPE2 KMT2A CTU2 CDH5 PABPC1L BICD1 ZNF860 SEMA6B WASF3 DENND10 CAPN9 ALPG MGAT2 TM9SF4 COL11A2 PSAP FAT4 HSP90AB1 SLC29A1 GC FAM184B HECTD3 GRM1 LARGE2 SLC4A3 ABCG1 EPRS1 PROSER3 UBR4 P4HA2 NRXN1 RSPH3 ACADS DUSP12 DIDO1 TOP2B HOXA3 ARID1A PID1 MID1 RBM4 EGLN2 PLXNB1 SLC35F3 SKIC2 ZNF425 ZSCAN26 OSM ANKRD30B ZNF777 MAPK4 USP43 NGFR FUZ LINGO1 SFRP4 MTRR PLK3 KCTD2 RALGPS1 DCHS2 ACACB ST14 OR2T35 AGTRAP TEKTL1 DDB1 CCDC136 PNPLA6 ARID1B NEB KMT2D RIPOR3 LILRA4 BCAS3 STK32B FLT4 SLITRK1 GRHPR JAK3 EBF3 ZNF587 ZNF875 NKG7 TP53 ZNF493 ALG13 STRBP CDC42BPB HSD11B1L SAMSN1 ECEL1 ZNF236 PCDHA6 TLCD3B NDRG1 NOTCH4 TNKS SETD1B LDAH CYP2A13 CREB5 MSH2 CYTH2 SACK1D MMP9 BTD GLI2 DPEP3 XIRP1 KCNJ8 FOXF1 DIP2A ISL2 TXNIP KHK FMN2 ITM2C NCSTN SCAF1 DNAH2 ZEB1 TBC1D25 HR MIDEAS ZFP28 SLC52A1 PCNX3 ADAMTS20 SKOR1 GPRIN2 FAM171A2 CYP26B1 STK10 DMWD IQCN SERPINB10 CCR3 MAMDC4 CABP5 DHRS3 F5 PPP1R15A ZNF503 WDR88 PTPRS ACAT1 PLPPR3 WDFY3 APLP1 CREBBP B4GALNT3 NELL2 KLHL36 CPSF1 CAPN15 MED26 CDK17 ALDH9A1 COL9A3 CASK SULT1A1 FLG TRRAP NEUROG2 WDR47 ZNF428 MUC17 BICRAL SHROOM2 CLDN14 ALKBH7 PCDHB11 SBF1 FFAR3 STK11IP KRT78 CLIP3 SPAG9 NYAP2 SRBD1 NXPH1 DNAH1 AP2A1 NWD2 DSG1 RAB11FIP5 RETREG2 CIZ1 TSC1 ATG16L2 MFN2 CAV1 KARS1 VEZT SRSF7 ELK3 EHBP1L1 PAXX LOXL2 SRCAP PKNOX2 PKD2L1 PLEKHG6 BOD1L1 OSBPL8 RP1L1 THAP9 EDC4 HAP1 NOL4L BPI TMEM132C AXL CASZ1 WHR1 GPR68 DLGAP2 EP300 RCCD1 SLC5A2 ZNF91 SPTBN2 MEGF8 CDH20 DIO1 SLC4A5 ABRA SEMA4B BRAF HSF1 BCORL1 ZFHX2 DISC1 MRGPRG GRIN3A DNAH9 ZNF33B PRR23B WIPF1 GRIN2D TBC1D32
Column: JCLA-9999-e70324-s002.xlsx-Table_S4-Unnamed_1; JCLA-40-e70324-s001.xlsx-Table_S4-Unnamed_1

Paper: PMC13423888
